Paper: PMC11402645
Source: Rummagene, which extracts columns of genes from supplementary tables. Genes are given as human symbols even where the study used another organism, and not in the table's order.

Column: mmc2.xlsx-H_sapiens-Annotation
Genes (13): CERS1 CERS2 CERS3 CERS4 CERS5 CERS6 DEGS1 KDSR SAMD8 SGMS1 SPTLC1 SPTLC2 SPTLC3
